Paper: PMC9998435
Gene lists read by software from the paper's tables and supplementary files (Rummagene). Names were converted to human gene symbols, whatever the organism studied; row order is not kept.

Column: 41598_2023_31141_MOESM8_ESM.xlsx-Overlaps-Overlaps_between_genes_upregulated_in_Tun_and_downregulated_in_Tun_LM
Caption: BRB-seq (Supplementary Table **S7**)  Supplementary Information 8
Genes (300): GEM, IFT22, NPHP1, TOMM7, RPL32, SAXO4, INSR, TMEM59, TPP1, TTC17, SLC5A6, LMBRD1, FAM81B, CFAP144, CLIC6, TBC1D17, RPS14, TMEM232, PDIA4, RPS28, CFAP107, C22orf15, EEF1A1, SLC7A8, B9D1, NACA, C12orf76, WNT5A, SERPINF1, EPCIP, TMED10, G6PC3, RSPH1, RPL13, MITF, RSPH4A, NDUFB5, PTHLH, NTNG1, RPL37, CIBAR2, CFAP276, COPRS, VAT1L, DMRT3, ADGRB2, DRAM2, TMEM200C, HSPA8, MDK, PTPN4, CABCOCO1, ALG5, RPL31, PARM1, CLXN, RAB3C, MSX1, RPL13A, HS3ST3B1, LRRC23, PITPNM1, RPL21, FOXJ1, PTPRD, ST13, TMEM231, NMB, CCDC160, RPS27, RPL26, RNASET2, IL13RA2, NFIA, NUCB1, FOLR1, SPAG6, HSP90B1, HTR2C, TMEM147, TMEM14B, RPS16, SARAF, LGI1, ADRA2A, NPW, C6orf118, NEK10, ANKRD54, ATF5, CIMIP5, GALNS, RPL15, CFAP95, CUTA, PDGFD, CPNE2, GABRD, SLC17A8, SEC11C, PSIP1, COX7C, HSBP1, SLIT2, MRPL57, CCDC157, RPN1, SLC43A2, SLC16A10, MORN2, AKAP14, ZNF483, TPPP3, RAB11FIP2, CCNO, EIF4A2, ITPKB, GPX7, CEP41, PPIL6, PACRG, C7orf57, RHBDD2, CFAP61, CPXM2, PBXIP1, HYDIN, RPL37A, IFT56, PRDM16, EGFL6, ECEL1, USP13, SPAG8, RPL41, CETN2, NPDC1, RPL5, LRRN2, SPA17, HOATZ, RBM47, SCD5, WDR38, STOML3, ATP2B3, DPY19L1, CIMAP3, LRRC10B, GJA1, CFAP141, ABAT, TFF3, EEF2, RPS15A, CFAP46, PLS3, CNMD, DCXR, ATP11C, RPE65, BBX, TSPAN4, SLC22A17, DNAJC19, CFAP52, TUBB4B, CIMIP2B, DNAJC4, VCF2, AGTRAP, LRRC73, TTR, FAM107A, NQO1, CTSH, CFAP90, TMEM256, IK, RFX2, CDC20B, RPL19, CFAP53, RPS8, TMEM50B, RANBP3, KCNH6, TM7SF2, ROPN1L, DNAJC3, SPACA9, MAP9, KDM3A, BTG3, SPEF2, PIERCE1, ABHD6, CFAP77, CDK2AP2, KIF9, TRPM3, MAPK15, CFAP36, TMEM205, ADGRD1, SLC25A6, CAPS, COMT, UBXN11, LRRC46, GPAA1, GPC3, DNAH6, CISD2, TMEM9, RPS3A, RPS3, KIF21A, ERGIC3, TEKT1, DYNLL1, ARMC3, CCDC146, NEK11, FEZF2, RPS4X, DRD4, OTX2, FRMD8, NPC2, RPL23, SHISA8, DAW1, CA2, ZFYVE16, KCNJ13, CIRBP, TIMP3, HSPBP1, CCDC181, RPS9, SDF4, DRC1, CALR, TCTN1, SIL1, DNAH12, CAPSL, EIF3E, ZNF487, RIBC2, LRTOMT, SPATA18, IFT54, CCDC170, CANX, DNALI1, TM2D1, SSR4, SLC5A3, RPS11, TMEM115, RSPO2, VWA3B, ZNF474, ITM2C, ZMYND10, CARMIL1, FGFR2, FAM229B, CFAP73, PGAP1, VEGFB, MLLT1, RAB36, VEGFA, AGA, CLU, ABHD14A, MELTF, LSAMP, TEKT2, PFDN5, STPG1, RPL27A, LAMB2, MRPS6, RPS23, DNAI3, CFAP57, SLC13A4, CFAP45, IL5RA, NKD1, MORN5, CRELD2, DRC2, PPIF, BSG, PLTP

Column: 41598_2023_31141_MOESM8_ESM.xlsx-Overlaps-Overlaps_between_genes_downregulated_in_Tun_and_upregulated_in_Tun_LM
Caption: BRB-seq (Supplementary Table **S7**)  Supplementary Information 8
Genes (351): RHOC, IGFBP3, CAPRIN1, FADS2, RHOA, CCN1, PDGFB, GDE1, CALCB, UBE2A, KLF7, ANXA3, ETS2, TBCB, MSN, IL32, PAPPA, CD24, FDFT1, FILIP1L, CCL2, FSCN1, VIM, OSGIN2, AXL, CD9, PHLDB2, DUSP1, TUBA1A, CKB, ATP5F1B, GPC2, TCF3, TNFRSF9, DPYSL3, SLC25A24, ENAH, WDR1, MYBL2, MARCKS, MARCKSL1, LMCD1, UBE2C, HNRNPD, COL4A1, POMC, YWHAZ, FGFBP3, NUAK1, CDKN2A, LYPLA1, USB1, ANO6, FOSL2, RRAS, SORT1, NTRK3, PDP1, TCEAL7, LZTS1, STAM, MAP4K4, RAB19, ADAM19, COL26A1, SRF, AURKB, TFAP2A, KRT17, DUSP3, PLK2, CITED2, KRT8, AOPEP, KIF5B, MYL12B, HES4, INSM1, GADD45G, THBS1, ALYREF, PFN1, FERMT2, LBH, SERPINE1, RFTN1, RAB32, ACTA2, KPNB1, IGF2BP1, STC2, MAPRE1, A2M, ACTB, RALY, KIF3C, CAVIN1, SAMD11, PDE1C, VASP, CDCA8, UBE2I, DBN1, RHOB, RBM3, PFN2, BDNF, FAM168B, CAV1, SLC36A4, BCAR3, ENC1, FOXC1, KIF1A, TIMP2, FLNA, LGALS1, MLLT11, ETF1, TAGLN2, ACTG2, CDC42EP1, CDH6, NCS1, RCAN2, AMOTL2, NUAK2, MAP1LC3A, HNRNPA2B1, SLC38A2, SPMIP5, ALPK2, DCBLD2, VDAC1, KRT19, SEMA3C, TNC, UBAP2, MYH9, PLAT, STAT3, LMNB2, CRIM1, NPPB, TMSB10, MSANTD3, PDLIM1, GDI2, VGF, SMS, SRSF3, ACTC1, EDN1, RTN4, COL1A1, TGFB2, PRSS23, APOE, ADAMTS14, GIPC1, CNN1, PDPN, LIMD2, LPP, ALDH4A1, MAP1B, UGCG, TPM2, SFRP2, COTL1, SFPQ, ACTG1, TPM1, FN1, CDC123, PKM, CLDN6, CPA4, LIMA1, GLIPR2, KPNA2, PAICS, GPC4, COL8A1, MAN2A1, PALLD, CRYAB, TPM4, HRAS, TGFB1I1, CRMP1, GLRX, CRABP1, S100A11, NREP, COL11A1, VASN, GNG4, LHX9, RRM2, CNN3, HBEGF, TNFRSF19, CCDC80, PDLIM7, PIK3R3, TMPO, WNT2B, STRAP, PSMA7, CSRP1, EIF4G2, IER3, PICALM, DSC2, SNRPD1, ARSJ, CDK6, SPARC, GNAS, AURKA, NRP2, SYNPO, AJUBA, SOCS3, TAGLN, ACTR3, MYEF2, SYTL2, NDST1, QSOX1, NEK6, BOK, LDHA, ERRFI1, TGFBR1, JPT1, TUBB6, ANKRD1, CCN2, ACTN4, OXSR1, SOX11, LDLR, NHLH1, CDKN2B, MYL12A, ARPC5, TRH, MSC, C1QL1, BCAT1, JUP, PRKAG2, LRRC8A, VWA1, LOXL2, AKAP12, TLN1, ATOSB, RGS5, CORO1C, PRAG1, KRT18, LUZP1, CAPN2, INA, TXN, DHCR24, NES, CENPA, ALDH1B1, TAGLN3, PALM2AKAP2, GNB1, FAM219A, DCAF13, GLIS3, MAMDC2, FLNC, KLF6, FHL3, TPH1, COL4A2, GMDS, AKT1, DBI, BCL2L1, FHL2, FKBP3, PLBD2, TARS1, FASN, SCD, ACOT7, GJC1, KRT7, MAP4, TCIM, LMNA, CDK2AP1, TUBB2B, MYL9, MCM4, GDF10, PPP1R18, S100A10, DSTN, ACTA1, ACTR1A, COL5A1, TUBB, ANXA5, LRATD2, PEA15, SH3BGRL3, MYH10, SLC7A5, RAC3, FHL1, NF2, ANXA2, PPP1R14B, ATF3, TAC1, SNN, CALD1, NCLN, MMP11, GLIPR1, LGALS3, ACLY, ZYX, TMEM158, RAI14, IGFBP4, PDLIM3, LEF1, SLC25A3, VCL, CCND2, NME1, PLGRKT, FLNB, ACTN1, METAP1, YWHAE, RBPMS, LAMC2, NEDD9, ZWINT

Column: 41598_2023_31141_MOESM4_ESM.xlsx-Supplementary_Table_3-Supplementary_Table_3_List_of_validated_hits_whose_knockout_is_neuroprotective_against_Tun-mediated_cell_death
Caption: them were significantly neuroprotective when compared to the control (Fig. 2B and Supplementary Table **S3**)  Supplementary Information 4
Genes (13): CHRNA2, PRKG1, ITGA2B, DMPK, NEK9, NID2, NTN1, ROR1, CFTR, FAM20A, CST2, CPB2, KAT2B

Column: 41598_2023_31141_MOESM2_ESM.xlsx-Arrayed_screen_sgRNA_oligos-Gene_Name
Caption: A druggable genome sgRNA library (Supplementary Table **S1**)  Supplementary Information 2
Genes (37): SLC67A1, TEK, SRPK2, CYP11A1, TIMP2, EFEMP2, CYP2J2, CMKLR2, ST14, DMPK, BACE1, NUAK2, NID2, USH2A, YWHAG, SLC5A9, MRGPRF, ITGA2B, CACNA1I, CST2, KCNK1, PRKG1, ROR1, NEK9, ABCC4, CD300LB, NTN1, P2RX6, CFTR, CPB2, FAM20A, KAT2B, TLR1, FKBP8, GPC4, MAST1, CHRNA2

Column: 41598_2023_31141_MOESM2_ESM.xlsx-Taqman_Assay_IDs-Name
Caption: A druggable genome sgRNA library (Supplementary Table **S1**)  Supplementary Information 2
Genes (8): CUX1, SYP, POU5F1, FOXP2, MAP2, POU3F2, NANOG, GRIA4
